Gene lists read by software from the paper's tables and supplementary files (Rummagene). Names were converted to human gene symbols, whatever the organism studied; row order is not kept.

Genes (9): ALK BRAF ERBB2 KRAS MET PIK3CA RET ROS1 TP53
Column: main.nxml--Driver_genes
Caption: EGFR was the most frequently mutated driver gene in this cohort of Chinese patients (**Table 2**)  Frequency of mutations in driver and frequently mutated non-driver genesRB1PKHD1ARID1ASMARCA4STK11

Genes (5): ARID1A PKHD1 RB1 SMARCA4 STK11
Column: main.nxml--Non-driver
Caption: EGFR was the most frequently mutated driver gene in this cohort of Chinese patients (**Table 2**)  Frequency of mutations in driver and frequently mutated non-driver genesRB1PKHD1ARID1ASMARCA4STK11

Paper: PMC8322129
